Paper: PMC12819150
Source: Rummagene, which extracts columns of genes from supplementary tables. Genes are given as human symbols even where the study used another organism, and not in the table's order.

Column: 41409_2025_2727_MOESM1_ESM.pdf-1-Unnamed_0
Genes (12): TP53 STAG2 ASXL1 SF3B1 NPM1 U2AF1 SRSF2 BCOR EZH2 CEBPA ZRSR2 RUNX1

Column: 41409_2025_2727_MOESM1_ESM.pdf-6-Variables
Genes (7): CEBPA BCOR EZH2 SF3B1 RUNX1 ASXL1 NPM1
